Paper: PMC9008771
Source: Rummagene, which extracts columns of genes from supplementary tables. Genes are given as human symbols even where the study used another organism, and not in the table's order.

Column: v1.xml-Table_1-Gene
Genes (17): DAPK1 CLU BIN1 TF IL1B ENTPD7 IL1A ECE1 NEDD9 MTHFR IL33 TNF CR1 CH25H PGBD1 CALHM1 CHRNB2

Column: v1.xml-Table_1-Gene_1
Genes (16): PRNP ADAM10 TFAM APOE THRA LDLR GAB2 CST3 TNK1 EXOC3L2 SORL1 GRN GAPDHS SORCS1 PICALM ACE
